Paper: PMC11804092
Gene lists read by software from the paper's tables and supplementary files (Rummagene). Names were converted to human gene symbols, whatever the organism studied; row order is not kept.

Column: 40104_2024_1133_MOESM1_ESM.xlsx-TableS6-Comparison_of_top_gene_expression_under_heat_stress_as_reported_by_Sajjanar_et_al_2023_and_Identified_in_the_pangenome
Genes (19): HSPH1 ITGAX FKBP4 HSPB1 CYP3A4 ACOT7 NOS2 SLC5A3 MMP19 EDN1 FLT1 HSPA4 IL1RN IL6 HSPA6 HSPA1A SDS HSP90AA1 TPI1
